Paper: PMC3612592
Source: Rummagene, which extracts columns of genes from supplementary tables. Genes are given as human symbols even where the study used another organism, and not in the table's order.

Column: fgene-04-00045.nxml--SUMO_target
Caption: **2**  Ubiquitination targets in the early DDRCHFRRNF2–BMI1RNF168RNF8ndRNF4RNF8/RNF168
Genes (7): BMI1, BRCA1, HERC2, MDC1, RNF168, RPA1, UIMC1
